Paper: PMC9033546
Gene lists read by software from the paper's tables and supplementary files (Rummagene). Names were converted to human gene symbols, whatever the organism studied; row order is not kept.

Column: CRE2-8-473-s001.docx-10-Bestkeeper; CRE2-8-473-s001.docx-10-Normfinder; CRE2-8-473-s001.docx-10-geNorm; CRE2-8-473-s001.docx-11-Bestkeeper; CRE2-8-473-s001.docx-11-Normfinder; and 4 more
Caption: used the RefGenes tool to identify potential reference genes across 166 mRNA‐sequencing arrays (Figure **S1**)  Supporting information  Click here for additional data file
Genes (10): ACTB ARPC3 B2M EEF1B2 GAPDH HPRT1 PPIA PSMB4 RPL10A SDHA
